Paper: PMC5649579
Gene lists read by software from the paper's tables and supplementary files (Rummagene). Names were converted to human gene symbols, whatever the organism studied; row order is not kept.

Column: ol-14-04-4535.nxml--Gene_name
Caption: The top 10 hub genes from the yellow module were selected (**Table III**)  Top 10 hub genes in the yellow moduleCCNB2PRC1UBE2CASPMCDC20FOXM1CEP55KIF4ANUSAP1PTTG1
Genes (10): PTTG1, ASPM, KIF4A, FOXM1, NUSAP1, CCNB2, UBE2C, CEP55, CDC20, PRC1
